Paper: PMC9391141
Gene lists read by software from the paper's tables and supplementary files (Rummagene). Names were converted to human gene symbols, whatever the organism studied; row order is not kept.

Column: 5436988.f1.docx-0-gene-_promote
Caption: Figure S1: EMT signature interaction status, coexpression status, and PPI network. Figure S2: differential expression gene acquisition and enrichment analysis. Figure S3: analysis of correlation between clinicopathological features and EMT score. Table S1: cancer-immunity circle pathway. Table S2: Cox regression analysis for genes  Click here for additional data file
Genes (145): ANXA1, B2M, BIRC5, CADM1, CALR, CCL1, CCL11, CCL17, CCL19, CCL2, CCL20, CCL21, CCL22, CCL24, CCL26, CCL28, CCL3, CCL4, CCL5, CCL7, CCR10, CCR4, CCR5, CCR6, CCR7, CD2, CD226, CD247, CD27, CD28, CD3D, CD3E, CD3G, CD40, CD40LG, CD48, CD58, CD70, CRTAM, CSF1, CX3CL1, CXCL1, CXCL10, CXCL11, CXCL12, CXCL13, CXCL16, CXCL2, CXCL3, CXCL5, CXCL6, CXCL8, CXCL9, CXCR2, CXCR3, CXCR4, CXCR5, GZMB, HAVCR1, HLA-A, HMGB1, HSP90AA1, HSP90AB1, HSP90B1, HSPA12A, HSPA12B, HSPA13, HSPA14, HSPA1A, HSPA1B, HSPA2, HSPA4, HSPA5, HSPA6, HSPA8, HSPA9, ICOS, ICOSLG, IFNA1, IFNA10, IFNA13, IFNA14, IFNA16, IFNA17, IFNA2, IFNA21, IFNA4, IFNA5, IFNA6, IFNA7, IFNA8, IFNB1, IFNE, IFNG, IFNW1, IL10, IL12A, IL12B, IL1B, IL2, IRF5, ITGB2, KLF2, KLRK1, MAGEA4, MDM2, MICA, MICB, NT5C, PDIA3, PRF1, RAET1E, RAET1G, SLAMF1, SLAMF6, SLAMF7, SLAMF8, SLAMF9, STAT1, TAP1, TGFB1, TIMD4, TLR1, TLR10, TLR2, TLR3, TLR4, TLR5, TLR6, TLR7, TLR8, TLR9, TNFRSF14, TNFRSF18, TNFRSF25, TNFRSF4, TNFRSF8, TNFRSF9, TNFSF14, TNFSF15, TNFSF18, TNFSF4, TNFSF8, TNFSF9, TP53

Column: 5436988.f1.docx-0-gene-inhibit
Genes (42): ARG1, ARG2, BTLA, CCL2, CCL28, CD160, CD244, CD274, CD48, CTLA4, CXCL12, CXCL8, DNMT1, EDNRB, EZH2, HAVCR1, HAVCR2, ICAM1, IDO1, IDO2, IL10, IL13, IL4, LAG3, LAIR1, LGALS9, MICA, MICB, NECTIN3, NOS1, NOS2, NOS3, PDCD1, PDCD1LG2, SMC3, TGFB1, TIGIT, TIMD4, TNFRSF14, VEGFA, VSIR, VTCN1

Column: 5436988.f1.docx-1-DEGs
Genes (117): ACSF2, ADAM11, ADAMTS2, ADGRB1, ADGRG1, ADM2, AHNAK2, AK4, ALDH1L1, AMN, ANKRD30B, ARC, ARHGDIG, ARMC9, ASB9, BAG2, BAP1, BCAT1, C1S, CA12, CALHM2, CAMSAP3, CARD11, CAVIN3, CCNO, CD48, CDC25B, CEBPD, CELF2, CHAC1, CITED1, CPVL, CRABP2, CTF1, DLL4, DOCK10, ECM1, EEF1A2, EFS, ERFE, FABP3, FABP5, FADS1, FBXO17, FERMT3, FKBP10, FKBP11, FKBP5, FZD7, GDF11, GEM, HES6, HTATIP2, HTR2B, HTRA3, IGFBP2, IGFBP7, IMPA1, ISG20, ITPR2, JAG1, JAG2, JPH1, KCTD17, LHFPL3, LHFPL6, LINGO1, LMCD1, LOXL4, LURAP1, MANEAL, MAPK12, MATK, MLIP, MMP9, MRC2, MYEOV, NECAB2, NFATC4, NQO1, NR6A1, PARP8, PIK3C2A, PLEKHG4B, POMC, PPM1K, PRKDC, PSMB8, PSMB9, PTGER4, PTP4A3, RAB31, RNF208, RPS6KA2, S100A4, SAP30, SEMA3B, SGSM2, SLC1A1, SLC1A4, SLC25A38, SLC44A3, SLCO5A1, SPON2, SQLE, STUM, SULF2, TFAP2A, TGFBI, THBS2, TLCD1, TMEM255A, TNFRSF19, TRPV2, VGF, WASHC5, ZNF835
